Source: Rummagene, which extracts columns of genes from supplementary tables. Genes are given as human symbols even where the study used another organism, and not in the table's order.

Genes (41): CCDC83 PHETA1 FKRP LDLRAD4 FAM184A CD22 CAPN2 IFI30 PLCB4 SYNJ2 GAPDH HAO1 SS18L1 PISD SLC25A23 PPP2R2B JMJD1C SNX29 GJD3 PLEKHA6 NR2F6 STK17B FZD5 ESRRG MBNL2 SLC17A2 NOX4 BLNK FAM120AOS CHRNA4 ATP2B1 DCDC2 DOCK7 MRNIP SLC2A4RG IL19 NRG2 ANO1 UVRAG KATNIP ME3
Column: 41467_2020_15020_MOESM3_ESM.xlsx-Denisovan-derived-Unnamed_25
Caption: Next, using the chimpanzee samples, we were able to determine for **2**  Supplementary Data 2

Genes (233): MARCHF3 GRID2 TRERF1 RYR3 NPAS2 TRIM71 ANKFN1 AMBN ZDHHC14 TNIK SLC25A23 TRAPPC8 COLEC12 SNRPN ADK CCDC57 PKD2 CD22 INTS15 DNAJC17 SETD1B EIPR1 SORL1 ZFAT SFMBT2 MACROD2 SPATA13 ESRRG PPARGC1A GRB10 LDLRAD4 DRC8 IL19 PRKAG2 PRKCA ORAI2 GOT2 PEPD IER3IP1 KIF26A PDE6D SLC14A2 NUP188 CCDC83 RARA NTN1 AMOTL1 MKX PISD NTM FARP2 SPTB RAP1B FRMD4A DENND1A LRRC8D FSD2 DOP1B XRCC2 CHRNA4 NOTCH1 OSBPL2 MCOLN1 KATNIP HK2 CLSTN1 HS6ST3 LINGO1 KALRN CAMSAP1 POLD2 PLXNC1 UNC5D AFG1L ARHGAP10 NUP214 CRISPLD1 ANKRD11 TMEM235 SLC17A2 RAB11FIP1 PPHLN1 NECTIN1 MBNL2 TMEM108 RORA BLTP3A RIPOR2 AKT3 TSHZ2 HSDL2 FGD3 SPATC1 HEATR3 IGF2R GMCL1 CACNA1C AUTS2 RIF1 HDAC4 CHST15 SH3TC2 UBE2W CHID1 PPIL6 IFT81 USHBP1 LRRC27 STX8 KLHL26 RUVBL1 GLIS3 ATP2B1 PIGN DNAH10 ATCAY NCOR2 ANKRD6 ZNF708 PIK3R2 PEMT VAPB SPPL2B DCDC2 TGFBR3 SH3RF1 PACRG CUX1 KIAA1217 HAO1 BLNK ZC3H11A CTDSPL2 SDK1 STRN4 SCP2 ADCY1 CPA6 PLEKHA6 FBXL2 ERI3 POLR1A ADCY7 BCAS4 WASF2 PLCB4 NT5M SCML4 TCOF1 FAM120A TLL1 DBF4B PTAR1 DOCK7 SERINC3 NTRK3 PHETA1 HECTD4 VAT1L ZFHX3 TENM3 ADRA1A PLPP3 EPB41L5 GNAL TBX1 LAMA3 RASSF9 RAB11B CGNL1 CAPN2 GMDS CCNI MGAT5 MYH3 MAGI2 HERC2 RTN4 ZNF592 GABARAPL1 TMEM8B PDCD4 DCLK2 GAB1 VPS50 ELL2 PPP2R2B JMJD1C SS18L1 NCAPD2 RASA3 ZNF385B ATP9A SLC16A9 CAMK4 WWOX FA2H CAPN3 PEX1 PDZRN3 KCNAB1 DLG2 STK10 ABLIM1 MGAT5B PLPPR3 DNAH17 NOL4L GRAMD4 PKNOX1 FAR2 TRIM37 NOX4 ANO1 PSD2 SPHKAP AHRR CAMTA1 RPTOR KDM4B KCNQ5 SMYD3 FLRT2 ZNF407 BANP SNX29 SYNE2 AGPAT3 CERS2 STK17B DDX10 TBC1D9B SIPA1L3
Column: 41467_2020_15020_MOESM3_ESM.xlsx-Denisovan-derived-Unnamed_27
Caption: Next, using the chimpanzee samples, we were able to determine for **2**  Supplementary Data 2

Genes (317): CDKN2B PRKCH TRAK1 PPP2R2B ECHDC2 MGMT SS18L1 EFCAB9 GLIS3 CHRNA4 ZC3H12C TENM3 LMNA BRF2 SLC17A2 MVB12B RAN HNF4G RGS1 OLR1 SNRNP27 NR2F6 NOG IPCEF1 DCDC2 PLCB4 KIF26B COL21A1 CFAP20DC ZDHHC14 PTCD3 NTRK3 PDZRN3 NKX2-6 PNMA2 BLTP3A DNAAF4 EYS TRAM2 CHST10 PRKAA2 DMBT1 ALDH1B1 ARFRP1 KCNG1 HDLBP IFI30 GPR6 UNC5D IGFBP2 CAMK4 STK32C MAB21L2 RXFP2 POGLUT2 CNOT10 TBX5 KATNIP PLAAT1 GLRX BLNK HOXA13 RASD1 AGAP1 CPLX2 AMY1A FA2H TMEM26 FASN LMF1 RNF125 CLSTN1 ZNF709 ANGPTL3 ATP2B1 EEFSEC SDHAF3 SERTAD4 LHX5 KRTAP6-3 JUN PRR20D HEATR3 ACTR3B MOCS3 FAM184A ARHGAP10 HERC2 GSPT1 CGNL1 SNX29 RTN4 MBP NOL4L ITIH2 SGIP1 KRAS KCNAB2 RNF11 SMIM17 ADAMTS9 STMN1 CD164 POLM SORL1 SH3RF2 KMT2C RPTOR SLC25A13 WDR87 ZNF592 MGLL ARSI ZFYVE19 RNF220 LRRC8D CTDSPL2 STK17B PPARGC1A EXOSC4 API5 PEAK3 TCP11L2 KDM4D PRKDC ACMSD NKD1 TNRC18 SLC38A7 HTR4 SOHLH1 CCDC83 GOLGA4 FAM13C ADPRM INTU SLC9A9 HDHD2 PDSS2 PALLD EIF4H CAMTA1 ORAI2 TRAPPC12 NFAT5 FOXO3 CD164L2 CLEC3A MEGF9 SH2B2 SLC25A48 AHRR CCNG2 CFAP52 SESTD1 THOC1 DLG2 HPGDS AGPAT3 CA5A PRR16 SNRPE KCNAB1 SPMIP3 SHB FAM221B CDK20 PISD MEX3B ZFAT KANK4 EXPH5 CPXM2 ZCRB1 MBNL2 NAA25 DNAH17 SH3RF3 TSHZ2 KAZN STAU2 CHURC1-FNTB POLI LRWD1 ARL1 ENAM HEPACAM2 PLET1 NUP188 AKR1E2 COPS3 CCN2 C12orf76 SPOCK1 PTCHD3 TGFBR3 FERD3L MROH9 FZD5 TRPM3 PITRM1 NPAS2 SASH1 C6orf62 BFSP2 HAO1 MAF CRTC1 PHETA1 NUP214 SEC11A SPDEF FKRP LAMA3 CCDC92 KAT6B CLDN25 FAM110B CIBAR2 AUTS2 EPB41L5 GAPDH CHMP1B LTA4H UVRAG SYNJ2 CBR4 NIPAL2 GCOM1 DNAH10 KIAA1958 PRDX6 FAM120AOS KIAA0513 ME3 GRAMD4 SMARCA5 NOX4 DDC ZNF541 MTPAP PIK3R5 ADAM11 ANXA9 CD22 PEPD SUSD3 QKI NKIRAS1 MCUR1 HSF2 WHAMM DHX15 NTS SLC25A23 ATCAY SEC16A IL19 COMT ATOH1 ZNF770 NFATC2 B3GALT1 SYNE2 CSF3R SPATA13 GJD3 MGAT5B FAM53B REPS1 CUTA ANO1 SMOC2 CTDP1 HRH3 CAPN2 EPPK1 THY1 LYRM4 SLC19A3 CCDC80 ZNF738 CNST KIF2B SUSD5 RBM48 CEP120 DENND1A RRAGD USP2 JMJD1C PLEKHA6 TDRP ANAPC16 PNPLA6 PLXNC1 IRAG1 ZBED4 LDLRAD4 UMPS MSLN RYK APBA1 NRG2 ESRRG SPG7 MRPS10 FRMD4A CAPN3 LPIN2 FNBP1 ABLIM1 PRKCA PITX1 GINM1 RELCH MRNIP
Column: 41467_2020_15020_MOESM3_ESM.xlsx-Denisovan-derived-Unnamed_30
Caption: Next, using the chimpanzee samples, we were able to determine for **2**  Supplementary Data 2

Genes (319): HAGHL HK2 ZNF71 DHX34 SETD1B UTS2 DENND1A SNX9 RAB25 STK10 BUD13 ZNF407 UNC5D KIF2B MBNL2 TNFSF18 CENPW SLC17A2 AFG1L ORAI2 KIF26A ADSS2 PDE4B CMTM7 HEATR3 INTS15 NCOR2 GALR1 DLX6 UBP1 DST XIRP2 ZNF664 LIMK1 STARD4 CHST15 ATP6V1B2 PLPPR3 DOP1B TTPAL RAB11FIP1 DBF4B PALLD SCML4 SMYD3 ADCY1 NUAK1 FGD3 NOX4 FAM170A SYNE2 BLTP3A TBX1 MGAT5B DGAT2 MARCHF3 SDK1 ANO1 ZNF608 COLEC12 TRIML2 KRTAP22-2 ESRRG RORA DCDC2 LDLRAD4 IER3IP1 IL9 MCOLN1 ERICH1 MYH3 PPARGC1A KRT80 HTRA1 PKD2 CLSTN1 ZNF217 PLPP3 HECA GLIS3 GMCL1 POLR1A PTAR1 SLC16A9 HERC2 C15orf62 SDSL PLCB4 PAFAH2 ZNF592 NTRK3 PTS NR1D2 DLG2 PRDM2 CHRNA4 IGF2R RDX SLC35A5 BCAS4 TRIM71 MAGI2 ANKRD11 RESF1 C1orf185 DMAP1 FOXF2 FAM120A RIF1 ZNF708 PDZRN3 ATCAY MNMIP1 RPL37A ZNF709 CDRT15 DUSP29 PRKAG2 RASA3 LINGO3 SIPA1L3 ERGIC2 KHDC1L RAB11B BLNK MYOM1 TMEM108 TNIK NCS1 NRN1 SPATA13 DLX1 STK17B PPP2R2B ZC3H11A OSBPL2 XRCC2 OPLAH TRIM37 GJD3 HAO1 NUP214 AKT3 MKX SORL1 AMOTL1 KIAA1217 PHETA1 ZDHHC7 NOL4L GAB1 NFATC1 EML6 FA2H GOT2 AVEN RGS21 TMEM8B TSNARE1 TMEM235 CD74 BANP SNX29 DDX10 GABARAPL1 ARAP2 DOCK7 FARP2 TMPRSS5 SPTB ADCY7 CCNI PISD NUP188 STC1 NTN1 SCP2 VAPB CAMSAP1 EPHA3 MOCS3 KALRN RAP1B WASF2 GRAMD4 DCAF10 CCDC83 ASCC1 NKX3-1 VPS50 CCDC92 PSD2 POLD2 SOX8 AHRR PLEKHA6 AMBN TRAPPC8 NT5M LRRC27 PEPD HRH2 SS18L1 TSHZ2 PLEC WWOX RPTOR SPDYE6 UTP20 PIK3R2 CAPN3 EIPR1 MFSD8 LRBA BAG2 TBC1D9B CCDC149 PACSIN1 ZDHHC14 SP5 DACT2 SPATA31C1 RASSF9 TGFBR3 TRERF1 UBE2W GNAL FSD2 SFMBT2 SPHKAP HECTD4 SLC2A4RG PDCD4 IL19 NTM SYT14 SLC25A23 ETS1 SH3RF1 SSR3 DEFB136 PEMT NPAS2 MACROD2 CTDSPL2 PRKRIP1 SEM1 SMARCAD1 KLHL26 ADRA1A ZFAT FRMD4A CD22 PIGN ZNF648 CERS2 EVX1 RUVBL1 SLC14A2 STX8 MAN1A1 GRID2 ATP13A5 PPHLN1 GSG1L B3GLCT C1QTNF9 ZNF385B KLF6 ATP9A PKNOX1 CAPN2 CD83 THSD1 LYZL2 LINGO1 NOTCH1 PLXNC1 ZBTB9 FIG4 USHBP1 ANKRD6 ADRB2 PEX1 MGAT5 UQCRFS1 UQCC1 ABLIM1 EPB41L5 ZFHX3 FLRT2 TGFB2 CCDC57 CRISPLD1 ATP2B1 VAT1L FOXC1 IGFBPL1 CHID1 SLC38A6 AMOTL2 TLL1 ZC3H12D ABTB1 SAMD5 LRRC4C IFT81 FBXW2 MEIS1 CEMIP2 CLXN RIPOR2 STRN4 DRC8 PRKCA CDYL2 NECTIN1 AGPAT3 CPA6
Column: 41467_2020_15020_MOESM3_ESM.xlsx-Denisovan-derived-Unnamed_32
Caption: Next, using the chimpanzee samples, we were able to determine for **2**  Supplementary Data 2

Genes (328): DDX10 MGMT SPATA13 AUTS2 UBE2W MAGI2 DLG2 NKIRAS1 CCDC83 KAT6B CHRNA4 TBX1 PRKRIP1 ZNF708 MBNL2 ZC3H12D KLF6 FOXO3 HECTD4 KIF2B EML6 AMBN ZDHHC14 IER3IP1 FARP2 KIF26B ADRB2 CDK20 PKD2 THOC1 PLCB4 MGAT5 KANK4 LAMA3 TTPAL PPARGC1A VAPB FSD2 LPIN2 CAPN3 HPGDS WASF2 MAF NUP214 PSD2 LRRC27 RAB11FIP1 STX8 POLR1A DMBT1 RNF11 NRG2 SEM1 TMEM26 IFT81 ATCAY COL21A1 MKX SH3RF1 ORAI2 PLAAT1 MEGF9 KRAS FOXC1 SPDEF KCNG1 SYNJ2 PEMT UVRAG GABARAPL1 KCNAB1 THSD1 TGFBR3 TSHZ2 KATNIP SLC14A2 CNOT10 ZNF648 SGIP1 KIF26A SIPA1L3 AKR1E2 FAM120AOS TRAPPC8 CSF3R GRID2 CCDC57 DNAH10 BAG2 ADAM11 SHB MROH9 UMPS ADCY7 NKX2-6 PISD FA2H SYNE2 ADCY1 DACT2 TENM3 MCOLN1 PRKCA KAZN PKNOX1 CAMTA1 MACROD2 ZFHX3 ZNF385B KRT80 CTDSPL2 ZNF664 HRH2 GOLGA4 DENND1A BLTP3A ZC3H12C CCNI DDC DOP1B SORL1 MGLL DMAP1 CCN2 GAPDH RXFP2 SNRPE NR2F6 SFMBT2 SPTB ARL1 LRRC8D SCML4 JMJD1C NT5M VPS50 SETD1B AMOTL1 ZNF407 RORA EIPR1 FAM184A ZNF592 SNRNP27 PEX1 UBP1 AGAP1 FRMD4A RIPOR2 ABLIM1 AHRR CRISPLD1 SOX8 DNAAF4 CCDC80 CTDP1 AKT3 CHST10 CLSTN1 ZNF541 NRN1 STK17B SH3RF2 PTAR1 NECTIN1 CHMP1B SASH1 FLRT2 WWOX CD164 CEMIP2 INTU FGD3 UQCC1 PRKCH TRAK1 GPR6 NOL4L BCAS4 GRAMD4 RAB25 EVX1 EPPK1 LYZL2 RIF1 NOTCH1 SLC16A9 SNX29 MSLN FZD5 EIF4H CD83 LDLRAD4 UNC5D RASA3 SEC11A RAN SLC25A23 CAMSAP1 PPHLN1 PITX1 PLEKHA6 GALR1 ME3 PLXNC1 INTS15 HK2 SERTAD4 SS18L1 LTA4H LHX5 TMPRSS5 TRIM71 RPL37A ZBTB9 ETS1 ALDH1B1 TMEM235 LINGO1 CAMK4 SPHKAP SH3RF3 CERS2 ZDHHC7 GLIS3 PLPP3 CGNL1 FERD3L BLNK MARCHF3 BANP RUVBL1 TLL1 C15orf62 PALLD EPB41L5 XRCC2 CHST15 CFAP20DC FOXF2 PLET1 SMYD3 NCS1 KRTAP22-2 NIPAL2 CPA6 ZFAT ATP2B1 GAB1 SLC17A2 NTN1 TNRC18 ATP9A TBX5 TNFSF18 RASSF9 LRBA AMOTL2 SH2B2 ESRRG SCP2 STK10 DCDC2 CAPN2 ZNF770 MGAT5B ANO1 CRTC1 GCOM1 HSF2 ADRA1A HECA SDHAF3 STMN1 LRRC4C GJD3 SLC9A9 ZNF709 NUAK1 PEAK3 PIGN B3GALT1 POLD2 NTRK3 OPLAH CLXN RGS1 TMEM108 HERC2 RPTOR CD74 DHX15 ERICH1 ZNF71 TMEM8B DOCK7 HAO1 PDZRN3 FKRP TBC1D9B FAM170A PHETA1 NPAS2 PEPD CD22 GOT2 AGPAT3 IFI30 SLC2A4RG SLC25A48 SPMIP3 KIAA1217 NOX4 ASCC1 ANKRD6 PPP2R2B IL19 MEIS1 NUP188 HEATR3 OSBPL2 MYH3 MRPS10 ZNF608 KIAA1958 ANKRD11 VAT1L IPCEF1
Column: 41467_2020_15020_MOESM3_ESM.xlsx-Denisovan-derived-Unnamed_34
Caption: Next, using the chimpanzee samples, we were able to determine for **2**  Supplementary Data 2

Genes (228): PDZRN3 CTDSPL2 PIGN VAT1L NUP214 ADRA1A XRCC2 CACNA1C SMYD3 PACRG ATP2B1 NPAS2 VAPB LAMA3 KIAA1217 BANP SH3TC2 CAMTA1 HECTD4 TLL1 ZC3H11A PEX1 DDX10 ATP9A LDLRAD4 PLXNC1 NCOR2 ADK SDK1 SPTB PPHLN1 ZNF708 HK2 DNAJC17 CERS2 ATCAY POLD2 GNAL OSBPL2 CHRNA4 MGAT5B ANO1 EPB41L5 FBXL2 ERI3 KCNQ5 HSDL2 CHST15 DRC8 SFMBT2 ZDHHC14 FARP2 RAP1B NOL4L MCOLN1 NTM KIF26A CCNI SLC17A2 KCNAB1 SIPA1L3 HS6ST3 ADCY7 PHETA1 KATNIP INTS15 DLG2 CUX1 MYH3 TRERF1 SERINC3 SPATA13 TRIM71 MKX NOX4 PPARGC1A IER3IP1 KLHL26 CCDC57 FRMD4A BLTP3A PLEKHA6 GRB10 AUTS2 SNRPN ZFAT PTAR1 FGD3 IL19 SPHKAP BLNK AFG1L RASA3 CAPN3 GRAMD4 MACROD2 CD22 GOT2 POLR1A CGNL1 ANKRD11 STK17B PISD NOTCH1 KALRN EIPR1 WASF2 PEMT PSD2 SLC16A9 ANKFN1 ZNF407 SCML4 UVRAG SPATC1 WWOX TGFBR3 UBE2W DOCK7 PPIL6 AHRR JMJD1C MAGI2 SYNJ2 ZNF385B DOP1B TRAPPC8 TBX1 FAM120AOS CAMSAP1 MARCHF3 SH3RF1 CCDC83 DNAH17 ARHGAP10 PRKAG2 ESRRG AGPAT3 TMEM108 PKNOX1 MBNL2 NUP188 COLEC12 ORAI2 CLSTN1 LRRC8D CPA6 SS18L1 DNAH10 RUVBL1 LRRC27 GLIS3 PRKCA FSD2 SETD1B PKD2 SLC14A2 SYNE2 ME3 SLC25A23 CRISPLD1 RASSF9 LINGO1 ANKRD6 AMBN GAB1 GMCL1 AKT3 IFT81 TCOF1 CHID1 RIPOR2 PPP2R2B RYR3 SCP2 PDE6D HDAC4 GABARAPL1 RPTOR TRIM37 ABLIM1 DCDC2 PEPD MGAT5 HERC2 IGF2R BCAS4 DBF4B ZNF592 FZD5 RAB11FIP1 TMEM235 CAPN2 TSHZ2 NT5M FA2H KDM4B TNIK PLCB4 HAO1 NTRK3 STX8 DCLK2 TMEM8B NRG2 FLRT2 GMDS ADCY1 RTN4 PLPP3 NTN1 CAMK4 SORL1 AMOTL1 DENND1A TENM3 RORA STK10 RIF1 VPS50 FAM184A ELL2 SNX29 GRID2 HEATR3 ZFHX3 NECTIN1 UNC5D
Column: 41467_2020_15020_MOESM3_ESM.xlsx-Denisovan-derived-Unnamed_35
Caption: Next, using the chimpanzee samples, we were able to determine for **2**  Supplementary Data 2

Genes (273): LGALS14 ZNF532 PLK5 ANKRD30B DUSP14 ADAMTSL5 GPR146 NFIC CARM1 SPECC1 RFPL1 ANKEF1 SPMAP2 MIDN LMNB2 KIF2A NLK SLC4A1 LILRB1 PDE4A GCNT2 YARS2 PIAS4 ADAMTS10 DIPK1B ZBTB7A STX1A PLEKHG5 KRABD3 KANK1 TECR SPIB KRT5 CDK11B CATSPERG SLC16A3 TPO C17orf107 PROZ SLC44A1 MSH4 ADGRE2 KLHDC4 PTAR1 PDZRN4 NAPRT ULBP2 PLK2 ICAM5 SOX30 PIRT POM121C NBPF10 WNT3 USF2 FMNL1 MYOCD PHAF1 SCAMP1 C12orf76 PIK3R1 CDKAL1 FGD5 ADAMTS16 NUTM2G ADAP1 ALX3 MTMR9 TOP2A TEDC1 ZNF260 ENDOU RGPD8 MPV17L RDM1 ATP2C2 ZFYVE28 CCR10 CDH22 CELF5 PRKACA PRDM8 TNFRSF10B POLR2E SNTG2 SLCO1B3 CCNG2 QSOX2 DIRAS1 WSB1 MYL6 NOTUM GJA5 FOXN1 LGALS7B SAMD11 ATP1A1 DCTN1 TMEM171 ORAI1 CRHR1 IGFBP4 SPIRE2 GPIHBP1 ZFYVE16 ERICH1 RABEPK MYO19 MADCAM1 CHD1L HOXB7 FOXD4L1 SPACDR CNTN1 DAGLB CSPG5 GABRR1 ZNF366 TGIF1 CXCL11 FIGNL2 MOB1B MED1 PRSS23 TTC9B TEAD3 WDR74 TMPRSS12 TNFAIP2 ONECUT3 CLIP2 GAS7 ARHGAP29 PKD1L1 SLC43A2 C11orf68 TDRD10 EBI3 IPO5 CATSPER2 SHC2 RARA ABCB5 LRP1 ZNF626 CWC22 CES1 RGL3 ELL BCKDK HCN2 TAOK1 NFIX TINCR TBL2 PRTN3 FOXJ1 DOK7 SPTB GNAL ALKAL2 CD52 AKAP8 RNF223 PER1 DMAC1 COPS9 ZNF461 CBLC PRR12 GRB7 CD300LG RIPK1 KCNN1 SLC5A10 UFC1 SLC39A14 RCAN3 GFAP RBM38 SPTBN4 RIPK4 EIF1 CRLF1 ARHGAP27 UNC93A DCAKD MEIS3 OPA3 GAS2L2 PPP2R5C FEZ1 FRS2 TCF25 SNUPN PIEZO2 PFKP ULK2 KRT7 HAUS6 ESM1 CCNB1 TCF3 YBX2 WNK4 SPRED3 TNNT3 HEXIM1 ARL16 MYH11 RET ZNF443 PTGER1 RPS26 ANKRD52 COX7A2 DNAJC7 PGM5 USP43 PDZD2 PDLIM7 KIF18B DCAF4L1 ESPNL TBXA2R GRTP1 LRRTM2 NUDT19 ZNF701 BNC2 NWD1 MED16 MOXD1 LAPTM4B DPEP1 HOOK2 SPTY2D1 WWC1 ACSM3 G6PC1 NPEPL1 ZNF385C NR2F1 ANXA8L1 LDLRAD4 NSUN4 FCSK ZNF567 GRWD1 LPL FAIM2 FOCAD TNFSF9 PRELID3A C10orf120 ANGPTL4 ZNF823 RHOJ PRR35 MFSD6L MIS18BP1 S1PR5 ZNF599 CDC14C GIPR GPI C2CD4C PDCD2L PERM1 ZNF865 IFNL2 CEP170B GLI2
Column: 41467_2020_15020_MOESM3_ESM.xlsx-Chimpanzee-human_diffs-Unnamed_24
Caption: Next, using the chimpanzee samples, we were able to determine for **2**  Supplementary Data 2

Genes (791): SDK1 NWD1 NMT1 SHLD1 KCNN1 NKD1 CFAP410 CSMD1 ELN KCNC3 MTMR12 CRLF1 GPR135 MAP3K12 ULBP2 ADGRE2 ATP8B3 SCYL2 ADAP1 UPF1 TRIM71 PXDN DMAC1 LMOD1 ATP11A SKAP1 GMEB2 THSD4 CCDC61 GIT1 D2HGDH CYP2A6 EEF1D NUDT19 RAPGEF4 EPB41L2 ALOXE3 NIPA1 TMEM44 PPP1R13L ENTREP2 LARS2 MYT1L FIBCD1 INSR MED13L FGD4 PLPP7 ZNF532 NKIRAS2 RALYL GIPR USF2 PLD5 CCNB1 ANO6 VPS8 LITAF CLUH RHBDL3 ZEB1 SPATS2 CCDC30 RASA3 PIP5K1C WSB1 NMRK2 DIP2C ADAMTS2 LAMA1 LLGL1 UBXN6 GNAL NSUN4 HAPLN4 RET ZNF254 KRT7 CHD1L MIDN COL27A1 NRG1 BICD1 ZNF823 ADGRA1 CYP2F1 UGT2B4 PLEKHM1 DPEP1 WDR74 SMYD3 SLC39A4 GATD3 NFXL1 MTMR9 RAD51B EEIG1 RHOJ ANXA8L1 CTDSP2 COL23A1 RNF213 CNTN1 PFKP RASGRF2 ALOX5 SLC16A3 ITGAV AGAP2 DIRAS1 HECW1 PDZD2 INPP5A UST TYW1 IMMP2L LMNB2 GET4 MEIS3 PDGFC CARNS1 CBLC NPEPPS ITGB7 ATP2B4 ST3GAL3 PHF19 VIPR2 DHX8 CCDC178 MCF2L HOOK2 MUC4 KDM4C MAST4 ADARB2 ART3 GAS2L2 FMNL1 CENPC SEMA5A CRB2 NUMB PALM2AKAP2 HECW2 PHF2 RASSF8 KRT28 COL4A3 NLRP6 RALBP1 HCN2 KLF16 POLD1 CAMK1D SOX30 ABCG2 ENOSF1 MAD1L1 TCF25 UVRAG LHPP NLGN1 ZNF575 CDS2 FBLN7 RAB11FIP3 ACACA TRPM4 ERICH1 OPA3 COPZ1 GSN NELL2 LRRC3B LASP1 PTGFRN RXYLT1 TPO CEP170B RAI1 ZSWIM6 TDRD10 LPCAT1 ENTPD2 MYL6B TMEM240 DPP10 S1PR5 CDH8 GCNT2 DOK7 THBS4 CDH22 MLLT1 CCDC125 CRHR1 DNMT3L CTIF CCDC42 RPH3AL ITGA1 PLEKHG5 SLC29A3 ZBTB7A SPIRE2 MRTFB TAFA2 PRRX1 C5orf34 MYH11 TEDC1 PSG6 CHST13 PDPK1 ZNF423 MAP1B CD81 TLE2 PKP2 PER1 FSD1 RHEX NKAIN2 ZNF567 ITFG1 NPEPL1 MTHFD2L PPM1N COMP DPP6 VPS28 ZFP14 FAIM2 GZMM CCL3 PASD1 GDF1 CRADD SETBP1 ITPR2 SAMD4A DEFB131A DEPTOR PRKACA MYH6 SAMD11 LRRTM4 DNAJC5B GALNT18 SDAD1 DNAJC7 PTGER1 TTC33 NOS1AP AHDC1 SBNO2 FGD5 GGNBP2 GDNF TELO2 SLC44A1 GRTP1 USP54 AGRN CSTPP1 CRYBB1 REM1 ZNF529 VPS25 MIPOL1 KIF25 SOX5 SLC6A19 EYS ST7L ATN1 RIPK1 GRIN2D CNTNAP1 DBF4B RNF157 GABRR1 PPP4R1 CES1 RGS7BP ZNF148 SIGLEC12 ANGPTL5 MIB2 KIF18B PBX1 PRDM8 NEK4 APBB2 ESPNL LRRC27 CHLSN YKT6 PXYLP1 ACSM3 KPTN PAK4 TTC9B JMY RIPOR3 PGM5 SRCIN1 MINK1 MPPE1 GRIP1 CROCC AFG3L2 CEP192 GRB2 AOC3 MAGI1 ANKRD11 GAS7 PRKCZ ZYG11B FBN2 FOXD4L1 ADRM1 ZNF585B NT5M KHDRBS3 SLC24A4 TSC22D4 NTSR1 GFAP TECR IMPA2 DCAKD MDGA2 ZNF487 MYO19 ERCC1 MBP PDLIM7 NTRK1 CMIP SSBP4 EIPR1 PRTN3 SHMT1 LDLR HOXB3 CWC22 MBD5 PIK3R6 CDH6 PIRT PDGFRB CDH12 UBXN11 WWOX TPGS1 PPP2R5C CCDC57 FTO TIAM2 DIPK1A DAZAP1 STAT6 TTC28 CCL16 CLIP2 CYP2W1 ASL CEACAM21 NTRK2 SCAP PDE4D HOXB8 ZFPM2 CRIP1 SUGCT ADAMTS13 SLC6A4 ROBO2 RANBP3 AHI1 GLI2 CNTLN SYN3 LRRFIP1 MYO1D ZNF28 ATP2C2 GPR139 KRT40 SMARCA4 ZNF420 RNF223 TINCR TENM3 NXPH1 TNFAIP2 TAFA5 GABRB1 TUBA1C FYN GRB7 ALKAL2 SLC6A17 GGN EREG PHAF1 PDE8B ARMH4 RBFOX3 IKZF3 DKK2 CTNNA3 PKNOX2 CRLF3 TBXA2R TEAD3 STXBP1 BMP2K SAMTOR OPRL1 NXNL1 SLC6A5 ATP23 ODAD3 PPFIA2 ALX3 TBC1D14 C2CD4C VDR ARB2A MCTP1 DIP2B TBC1D30 DTX2 DLGAP2 JAKMIP1 KLHL25 PIEZO2 MADCAM1 TOM1L2 MSH4 ARHGEF1 EPN2 MED24 RAB3C TMEM132E ULK4 SRGAP1 SPTB NR2F1 MOXD1 CLSTN2 CBARP TGIF1 TRIM67 TET1 CASKIN2 TAF2 NXN CTNNA1 ABCB5 MFSD6L NAB2 LILRB1 TVP23C-CDRT4 PERM1 JSRP1 CSPG5 KLK1 FOXN1 RNF145 VPS37B SSBP3 BBS4 ADAMTS10 LIPC SLC1A6 DGCR2 CLUL1 CARM1 ASIC2 IKZF1 PRLR VPS53 BTRC PRKD1 ZNF260 DNAH11 ANXA10 MED16 ADAM19 PRMT7 NTN1 DEFB124 MYO1F RUNX1 TPST1 ZNF443 SEPTIN11 TNFSF9 DLGAP1 MAG ADAM12 CALCRL CDC42BPG RHOT1 GTF2IRD1 PDE4A TMEM50A MPV17L SASH1 ADGRD1 CFAP96 CASZ1 LYPLA1 ZNF850 RAP1GAP2 HMGA2 EIF2B3 SCD5 KRT5 PRMT8 CUBN NPAS3 THSD7A DUSP14 LAMA5 AUTS2 ONECUT3 RINL ADD2 NUGGC AP2A1 LSR DCLRE1C PITPNM2 ADGRL3 SCAMP1 MACROD2 SFSWAP FBN1 TOP2A CAPN15 NFIC ZNF503 ZDHHC14 SNUPN ATP9B PIK3R5 TMEM101 ZNF114 TEKT3 DLGAP4 SPTBN4 DIPK1B ZNF385A CLSTN1 SESTD1 TECRL IQCJ-SCHIP1 NIPAL3 TMC3 SLC22A23 STX1A NFIX ZFP82 KIF17 P2RX1 TASP1 SACK1B PRELID3A SHANK1 AK8 BAZ2B CATSPERT ARF3 ST8SIA1 CA5A INMT MAST1 PIEZO1 PER2 RAB11FIP4 ANKRD52 KSR1 RDH10 CELF5 SMCHD1 GLIPR1 CATSPER2 RBFOX1 PLD6 KANK1 ZNF599 FAM186A SPPL2B BSN USP43 HIP1 GALNT9 ARHGAP30 GJA5 ARHGEF28 KANSL1 RAB31 PHACTR2 LGALS14 STX16 BCAT1 RDM1 RARA NACC2 HGS FBXL2 ENDOU TBL2 KIAA0825 TRAPPC9 HLA-B CASS4 PTPRG KIAA1217 IGLL1 CDH4 YBX2 DNAJC17 SPMAP2 CATSPERG LHFPL2 CAMTA1 WWC1 FAM178B SSPN AGPAT3 NATD1 ATP1A1 ANGPTL4 PCGF3 EHD1 RCAN3 ERG S1PR2 POLN KCNMA1 CACNA1B MAPT SAMD1 WFDC1 SCARF1 S100Z CNTNAP2 DCTN1 ZFPM1 TRPV1 CALN1 STX8 C10orf120 PRSS22 DHX30 CDKAL1 TRIM33 TMPRSS12 PDCD2L GRID1 LHFPL3 ST6GAL1 WIF1 COLEC12 SPTBN1 JUP SLC4A1 CSMD3 MTREX PTGES3L-AARSD1 LDLRAD4 ARHGAP29 MARK2 OLFML2A PCED1B L3MBTL4 SHISA6 INTS15 CREBBP SHROOM3 KYNU PRR12 ZNF385C ZFYVE16 ADAMTS20 NINJ2 IGFBPL1 PPL ZNF439 STARD7 SPNS3 FOCAD SMCO2 ARL15 BCAR3 SYNE2 UBTF KATNAL1 CCZ1 TRIP10 NDUFV2 TMED8 KCNAB2 PIAS4 KDM2B ITGA2B ARHGAP27 SORBS2 PMP22 IPO5 SORCS2 ADAMTS3 GPS1 PRKAG2 CYTH3 ANKRD30B ZBTB20 RPTOR NTNG2 KCNK5 GRIK1 ADAMTSL5 HTRA3 SCFD2 CABP7 POLR2E SDK2 ZFYVE28 TAOK1 SERPINB8 SNTG2 HIP1R SHC2 DAGLB PLEKHB2 CRACDL MYRIP DNAH9 CDC14C ERC1 TMEM181 CDH13 PSMB3 MLN FHL2 HOXB9 HSPB9 COX10 PPFIBP1 LRP1 STARD13 CCNY DMRT3 SYNJ2 EDIL3 WDR18 PDZRN4 HOXC4 ERC2 PIK3R1 EPB41L5 RYR1 PPP1R13B VAV2 RTN2 GALNS KIF2A BNC2 RERG FA2H KLHDC4 AKAP8 TNS4 AQP6 ARHGAP33 ICAM5 UCN3 FKBP6 DRC3 NCOR2 ADAMTS17 ZNF749 EBF1 ZNF574
Column: 41467_2020_15020_MOESM3_ESM.xlsx-Chimpanzee-human_diffs-Unnamed_26
Caption: Next, using the chimpanzee samples, we were able to determine for **2**  Supplementary Data 2

Genes (1243): PSG7 PSAPL1 HS3ST3A1 HOMER1 TRA TSEN54 NR2C2AP LEUTX POLR3G ZNF595 GSC NTN5 WASF2 DCD DHX29 ST6GAL1 GBP6 LYZL2 TXNDC2 CAPN15 TOP1 GJB5 OCLN WNT3 CAMKK1 COL18A1 LRRN3 COMMD8 POLI DDX49 ARB2A IRX1 DAPL1 SLC6A4 GATA5 TUBB4A SP8 LIMD1 AIMP2 SOX1 ATAD5 LPCAT1 STMN1 USF1 SHISAL1 BCL7B HLA-DRB5 ERG SPTY2D1 ABHD15 CAPS2 EPB41L2 RFPL1 APBB2 DNM1L FCSK SFSWAP DDX39A GADD45B KCNMA1 LRRFIP1 TBCA OR1M1 SYNM NR6A1 GLI2 HS3ST3B1 SLC30A5 LRRTM2 PPFIA2 PXDN PDLIM7 ANP32B ELL VMAC C17orf75 CXCL11 CCDC93 IRX2 JPH3 OR13A1 KCNH5 SPTBN4 SPRY2 TSSK2 GTF2IRD1 LRIG3 CYP2W1 ZNF114 PPP1R13L SLC28A3 AP1B1 ZNF85 TEDC1 EEF1A1 DIMT1 SLC17A8 TEKT3 MDGA2 EIF2AK3 NTF3 ZNF260 SASH1 DNAJC7 CDH23 POC5 SERPINB9 TYMS DLG1 DMRT2 GRM6 TRPV3 PREP PYY KIAA0513 ALOX15 LGALS7B ZNF383 HCN2 MADCAM1 VPS53 USF2 ATF7 C2CD5 TRAP1 REXO1 AHDC1 TMTC4 IPO5 SLC16A5 ZFP14 PKP2 SHMT1 RDM1 IRAG2 FASN TGIF1 THBS1 RNASEH2B CDC42BPB ADAMTS10 FOXJ1 PDLIM3 PSMD7 TTYH1 RABEPK PERM1 KBTBD13 XPO4 ISOC2 PDE4D GNAZ IMPA2 RNASE1 SPATA31G1 SULF2 CBARP REEP6 SNX9 MUC4 MTUS1 TCF3 RGS7BP PLGLB2 ZNF441 LDLRAD4 POM121 HOPX MPRIP CD52 CANT1 ARL15 ZPBP2 TARBP2 DNAH9 FOCAD PTPRM PLEKHJ1 KCNV1 FABP12 CDH4 BHLHE23 GNPAT C12orf76 GPIHBP1 RCOR3 CCDC178 NID2 COL5A1 MED1 LAMA1 CIDEA ZNF853 NMT1 CXCL6 LRRC25 ANKRD52 ACTR10 USP18 APRT LRRTM1 UBE2E1 DEPTOR AIRE ATP5F1D SLCO5A1 ANO5 CHGB EBNA1BP2 TECR ORAI1 BANP PHYKPL ZNF585A PGGHG INPP5A POMZP3 HOOK2 GIPR NSMCE3 MIER2 IRF2BP2 NETO2 CDH22 ADD2 KCNJ12 MYH10 KIAA1217 NOTUM ABCG2 CAPZA1 GALNTL6 SMCHD1 ITGA1 RNASE3 MYO1D SNTB2 DCLRE1C PPM1H CCR10 FAM120B SLC4A1 MED24 HEXIM1 ESPNL CDH9 CLEC2D SLC25A16 CKMT2 GJA8 ECI2 ARHGAP29 PITHD1 ATP11A SNN FHL2 TECRL LIN7A DIRAS1 SPACA7 TEKTL1 CCL16 ADAMTS9 PCYOX1 PDGFRB ODF1 DDB2 ANKRD13B FAM131C POU5F2 KIF18B OR10P1 GPC1 COX7C PTGER4 CATSPERG ABRAXAS1 ADAM11 ADAMTS16 ANKEF1 SAYSD1 TLE4 FXYD3 FAM186A LAPTM4B RUNX1 HES4 PDE4A SIGLEC8 DUSP14 OR13F1 MRPL32 TOP2A IPO11 PEMT MAP1LC3B GPRC5B ANK1 PLXNA2 DLGAP4 SUSD5 ZNF568 NNAT IFFO2 LRP1 PROM2 NIPAL3 MPPE1 FMNL3 ANKRD12 ZNF541 ZIM2 TPO TRAF3IP2 FGD5 ATP1A1 ARHGAP27 KRT16 CEACAM21 KCNN1 EEF2 USPL1 CUBN MGAT4A ACSF3 C11orf68 NR2F1 KRABD3 XYLT1 NEBL FGD4 PALLD NCAM2 C12orf57 C5orf63 LIMK1 TMEM59L MALRD1 LSM14B SPECC1 TIMM17A DOK7 ISX ULK2 PIEZO1 PRKAG2 FSCN2 PDCD1 FBLN2 ASAH2 ALG10B FGFR3 GPI LTV1 TBXA2R KIF2A UNC13B PTCHD4 PDCD2L RHOJ NIPA2 BNC2 MAD1L1 TSPAN2 WDR3 ZNF419 CNTN1 HAUS6 STK17B ENTPD2 SERPINE2 CSGALNACT2 NRXN1 RANBP3L RALYL KDM2B GMPR ACSM3 DDX51 AFG3L2 SREBF1 TJP1 GAPT MEX3C TMEM121 DYNLRB2 SMOX GRP FAM241A CDC42EP4 CDC14C RNASEH2A HIGD2B GDNF SBNO2 SLC8A2 HOXB8 TMEM267 ADARB2 SLC25A33 MROH5 COPS8 DAOA WSB1 GPR84 DHDH MBD3L3 CEACAM16 HDAC7 POLE GNAL PDZD2 ZSWIM2 UBTF ARTN DRICH1 PKD1L1 HOXB7 KANK3 RASL11B SNUPN RUNDC1 SEZ6 MPLKIP ICOSLG RBFOX1 CYTH3 RANBP3 RTN2 CAMTA1 SFTPD CCDC146 ZNF865 MAP3K20 IQGAP2 SMAP2 L3MBTL4 PLPP4 KANK1 CWC25 RNMT NUMB ZNF799 RAD17 ZMYND12 JMY CRTC1 LRRC30 PRKACA AP2A1 RPL37 ACACA MXD4 UNC93A SHROOM3 RPS6KB2 PRTN3 FADD MOXD1 RGPD8 ZNF345 SLC6A11 ZBED3 TMPRSS12 MAP4K4 FBRSL1 JKAMP TMEM168 PIAS4 NAA11 IGFBP4 GPR68 TRPM2 ELAC2 RTF2 PMP22 RPSA2 HLA-DQA1 SULT1C3 DUS3L FAM171B ANKRD30B QSOX2 ATP2B4 TJP3 ZC3H18 FAM91A1 EMC8 TIAM2 HS6ST1 S1PR2 PRRC2B C1QL1 KIF9 ARMC3 ZNF254 THOC1 TRIM42 DHX32 STK32C BAZ2B FREM1 ATXN7L3 GJD4 MED16 NFIX RGS11 EVI5L TTC23 RAET1E ZDHHC14 BMPER LKAAEAR1 IFT27 RIPK1 DIPK1A RASSF6 CCT8L2 COLEC12 GGNBP2 TNFSF9 OSMR PARD6B PPM1J UVRAG PHF21B CNTNAP5 PSG8 CTNNB1 PPHLN1 MYL12A PSMD5 SLC26A1 SLC25A19 NAPRT THSD7A SH3GL2 GMEB2 CST2 HMGCR CFH ERICH1 HTRA3 ZNF738 FAM78A HSCB PVALB AREG ZWINT RPH3AL SNTG2 GRWD1 PBX1 ZNF439 KHDRBS3 SLC5A10 FBN1 MTMR9 PURB ZNF532 FAM171A2 BRF1 SESN3 LRRC3B MAP1B LILRB1 RPGRIP1L MYH11 SLC16A3 FZD9 STK17A ABCC9 GRIN3B SYT6 LNX1 NAALADL2 SUGCT YES1 PXDC1 THSD4 EPHA5 NPR3 ADGRB3 FAM220A COL11A1 SCGB2B2 HSPB3 ROBO2 MEIS3 SEL1L2 ART3 PLXNC1 PIK3R6 MOCS1 TMEM221 SALL3 CSPG5 MYO10 SNED1 BMP8B NPEPL1 CDS1 SPRED3 BMP2K ACVRL1 RAB14 SOX4 LYSMD3 NELL1 WWC1 ANKRD34A CELF5 ACP6 FBXL4 MICA GET4 SRGAP1 RAG2 WSCD1 CTDP1 PRSS23 LUZP2 KRTAP5-11 SH3YL1 HNF1B ZNF24 PRICKLE1 COL4A4 PLEKHG5 VAV2 GRIK5 COL6A1 YBX2 DDX52 COL6A2 ZNF74 SLC39A4 C2CD4C SEC16A PDZRN4 KLF2 TAFA2 MAPK7 LEMD2 PHAF1 PCNA RPS21 ARHGAP15 SHANK1 MIDN USP29 CARS1 OCIAD2 CXCL2 KRTAP2-4 MED27 RBM33 FAR2 NKIRAS2 GNA15 KRT86 SPTSSB DMAC1 C19orf67 PRKCZ MRPL36 SLCO1B3 GABRG3 HAUS5 FEZ1 MTDH HRC LEMD3 TEKT4 TRIM33 DCAF5 ERICH4 GOLPH3 EPB41L5 TBC1D14 GAL3ST2 HMGA2 MSR1 GID4 COPS3 TRAPPC10 RPTOR UBL4B CYP4F22 APCDD1 ZNF436 ABLIM2 RNF222 MYL6 ACTRT2 VSTM2A DOCK1 ITPR2 COX7A2 LHX1 SNF8 TIMM22 SAMD11 MRTFB IGFBP7 SLC24A4 EPB41L3 PHACTR1 CAGE1 CRHBP ZNF385C NSUN4 TNPO3 FKBP11 POLR2E PLK2 OPA3 PPP3CB TRAK2 CIDEB DDX31 HDGFL2 TIMM9 FAIM2 MB21D2 DIPK1B TNS2 MSH4 UROD ASIC2 DHX40 ATP5MC3 SMYD3 NIPAL4 PRR35 PDS5A CDKAL1 POU3F2 PNO1 POTEC UGT2B11 PFKP DCAKD UBAC1 ZNF420 UPF1 DEFB124 PTPN9 FA2H PEAR1 TNNT3 TMEM132E NUP155 TAB1 CDH2 CDK11B IGSF3 DHX30 YAE1 UFSP2 TRIB1 SYNE2 PTGER2 GPR146 DLGAP2 GPR108 HHAT GALR1 TENT5C CCL4 THBS4 RPS26 TRIML2 CLN8 MIS18BP1 R3HDML ANTXR2 SEMA4C SERTAD1 ZNF701 DCTN1 TMEM11 SLIT1 CENPE PLK5 MEN1 RAB6C RAB11FIP4 PIK3R1 NXPH4 LDLRAD2 FRMD6 ST6GALNAC2 LRPAP1 SLC44A1 GMPS OR2F2 ZSCAN5B IL20RA TCF25 DMRT1 TMEM106C MAST4 STRBP TTC6 PTCD2 CEP126 PTCHD3 TNFRSF6B ZNF682 MYOCD NOX3 H6PD KIAA1549L ST3GAL1 NT5M YARS2 CCR4 SEPTIN11 PIWIL1 SESTD1 EPHA7 SORBS2 RAB11FIP3 PRR16 ZFYVE9 ZBTB7A SCHIP1 EBI3 AHCYL1 CELF4 ZNF217 CATSPER2 LGALS14 KANSL1 NKAIN3 CDH8 TDRP JUNB PTPRO ERLIN2 PIGW CHD1L EIF1 TMEM18 RFNG BSG TAOK1 SEH1L CDC34 UQCR10 PIK3R5 IRAK1BP1 MOB1B TBX1 GAS7 CD101 BHLHE41 BCKDK ALB NCOR2 MANBAL GCNT2 TMEM260 CSN1S1 DNAJC11 SPMAP2 ZNF780A ADGRL3 RCAN3 IGLL1 DOCK8 KLHDC4 MMP17 MIB2 PIEZO2 ZNF626 ZMIZ1 MLLT6 DRC11 GRIP1 GCK TMIGD2 NFE2 PLEKHG3 SELENOP ESM1 ZNF461 ENOPH1 DKK2 MROH9 TAFA5 CGRRF1 SLC39A14 ZFPM2 ZNF397 ZYG11B PTAR1 PTX4 MYT1L FIGNL2 EEIG1 RNF217 ZBTB38 ACOT4 NDUFAF5 EIF3K RAI1 ADAP1 FZR1 RPL7 MYL9 TMED8 USP15 CRCP ABI1 CLMP NUTM2G ATP2C2 PRDM8 G6PC1 ZIC4 PIRT NET1 NPEPPS MEIOC DPEP1 CRHR1 RSRP1 NBPF10 LMNB2 PTPRG ANKRD11 CADM2 ADAMTS12 CSAD SLC6A17 GUSB GABRA4 TMEM254 MIEN1 QRFP HAND1 FRG1 CFAP20DC NWD1 RHBDL3 CFAP52 CD22 TNFRSF10B PRSS58 VRK3 NAA40 CD300LG ADGRD1 USP43 RFC3 BRCA1 MRPS27 RAB5A KRT27 KRT8 NTM ZNF366 EIF2AK1 DMGDH LASP1NB COPS9 AHI1 MINK1 GCDH GNPDA2 ADAMTSL5 SHCBP1 CEP120 F7 ADGRE2 ZFR2 PROZ KRT85 VAT1 POPDC3 NEMP1 B3GALNT1 ADRA2C KCNK15 GPR4 CES1 TOP1MT NR1H2 KCNH3 DMRTB1 HNRNPL SEMA6B CASZ1 PRELID3A EDNRA ELOVL6 DYRK2 EXTL1 FGF23 TMEM44 STAC FGF22 AQP12A OGFOD2 ULBP1 HMX1 GRID1 PRLR SKA3 ARL16 B3GALT2 KSR1 ERVMER34-1 CIB3 FOXN1 TUBA3D MAPT RIPK4 CARD6 NFATC1 GLRA3 CSMD3 CCNG2 MYO16 AUTS2 SPNS2 TSPAN18 ZFYVE19 MTX3 CDH12 MIEF2 C7orf25 ZNF567 FBXL5 PARM1 NDUFV2 CEP170B SPTLC2 CFAP157 SLC12A8 CNTN5 TRAPPC12 PACSIN1 TYW2 SLC14A2 SKAP1 ARL4D TSC2 LYRM7 LANCL2 ETHE1 PALM2AKAP2 SDK1 ZBED4 CDCA4 DENND1A CBLN1 C5orf22 ZC3H6 CA5A NLK FRS2 MFSD6L MEIS1 CDC37 ACP1 C17orf107 PTPRD MCU TEAD3 GPR31 PPM1N GLRB CENPH RGL3 TMEM98 GLYR1 ALOX12B ZNF600 SNRPB2 PHB1 ANO6 CLIP2 PDGFB CLSTN1 GFAP FOXF1 ZNF830 NOSIP STX5 ELL2 TSPAN31 BOC HNRNPF ENDOU SPDYE4 C5orf52 PER1 SGCB SPIB RARA KCNK9 SYNE3 SYT14 SRD5A3 CCL23 ONECUT3 GLT8D1 ANKRD27 ELP3 LYPD4 TRPM4 KATNAL1 ESYT2 TDRD10 UFC1 DORIP1 RAD52 KCMF1 STAP1 PIK3CB FMNL1 POM121C SLF1 TINCR PLD5 SPTB ADRA1B BARX2 SPACDR NAGK LSM7 KIF17 MED9 RPS15 FGFR2 ADAMTS20 AKAP8 NFIC S1PR5 NCCRP1 CARM1 CSMD1 BTF3 CAMK1D ADGRA1 KRT39 GAS2L2 MAGI1 BAG1 KRT222 WNK4 ZNF414 IFNL2 NR5A2 RASA3 TMEFF2 SCAMP1 CWC22 CYB5R5 ELN ASH2L ORC6 GRTP1 KRT5 BCAM ULK4 RFX2 MBP ALKAL2 MBD5 NKX1-2 MAP3K13 ZBTB8A GCGR ZNF77 EHD1 PTHLH SOX5 HES6 CACNA1B LARP4 GTF2I GALNT9 ICA1 RNF213 CBFA2T3 ADAMTS13 LSM10 TRIM50 ADAMTS3 PGM5 EDIL3 ABCB5 GRAMD4 RNF150 TMEM171 CTSE FOSB NPBWR1 SLC43A2 CHLSN LIN28B CRYBA4 LPL MCTP1 ZBED5 BICD1 KIF25 UROC1 CCDC150 ZFYVE16 LDLR NTPCR STARD5 FCN2 TPGS1 NELFA ADAMTSL1 KDM4C SYNPO GABRR1 DCAF4L1 HSPB9 NOC4L SCN8A HSPB6 PAK1 NPHP4 TRIM43B CALCOCO1 SPIRE2 ANKRA2 FOXD4L1 TECTB OR7E24 DSCC1 USP16 ZSWIM6 TRRAP SLC6A18
Column: 41467_2020_15020_MOESM3_ESM.xlsx-Chimpanzee-human_diffs-Unnamed_29
Caption: Next, using the chimpanzee samples, we were able to determine for **2**  Supplementary Data 2

Paper: PMC7055320 (part 3 of 4)
